Paper: PMC11322608
Source: Rummagene, which extracts columns of genes from supplementary tables. Genes are given as human symbols even where the study used another organism, and not in the table's order.

Column: 41467_2024_51426_MOESM5_ESM.xlsx-Dataset-Supplementary_Data_2_Qualified_ChIP-seq_datasets
Genes (358): CTR9, TARDBP, NCAPH2, SRF, CTCF, BRD2, NR0B1, UBTF, SIN3A, TDG, SAP18, RUVBL2, KLF16, KDM4C, ETS1, LARP7, CBX3, SCML2, KLF1, DDX20, NIPBL, PHF8, TAL1, EMSY, RAD51, NCOA3, RARA, EGR1, PRAME, CDK8, TP53, MAFG, JUND, BCOR, BAZ1B, GTF2E2, CBX2, CBX1, SIRT1, NFYC, SMARCB1, SRSF1, ZC3H8, ADNP, ZNF584, EP400, NONO, ZBTB33, EHMT2, PRDM14, USP16, ZBTB2, RAD21, POLR2A, PTTG1, UTF1, MXI1, FOSL1, ZNF24, NR4A1, ELL, ATRX, JARID2, CEBPA, LEF1, ETV1, ZFP42, NR2F2, MEF2A, INO80, MED12, NFYB, HES1, RFX5, MBD2, SUPT5H, STAG1, DDX21, SETDB1, GTF3C2, CDC5L, STAT3, LBR, HEY1, KDM4B, TFCP2, NSL1, TFDP1, CBFA2T2, ELL3, TCF7, REST, CBX7, DPF2, ARNT, BHLHE40, AEBP2, PRDM4, NR2F6, KLF13, ARID3A, STAT1, TET1, HDAC1, ZBTB7A, PHIP, PHF5A, BCLAF1, LEO1, KAT8, GTF2F1, POU5F1, HEXIM1, MIER1, DPY30, SMC3, PHF19, NR5A2, RXRA, DGCR8, MAZ, MAX, MYNN, YY1, ZIC3, KDM2B, NANOG, SP2, TBXT, RYBP, CREB3, ZMIZ1, NFE2, DROSHA, ZNF644, PWP1, SRSF2, HIRA, DEAF1, IRF1, CXXC1, CSDE1, AFF4, KDM2A, MBD3, ORC2, RUNX1, CHAMP1, HCFC1, NR2F1, COPS2, CEBPB, RAD23B, KDM5B, SUPT6H, ZNF639, NRF1, TEAD2, OTX2, PARP1, FOXJ2, MEF2D, NR2C2, ZKSCAN1, BCL3, METTL3, ATF3, ZKSCAN8, SINHCAF, DIDO1, DPF1, ELK1, ZNF197, FOXO3, ATF7IP, GATA4, KMT2D, PAF1, FGFR1, SAP30, CCNT2, PBX2, MAFF, KDM1A, THAP11, PKNOX1, RELA, NCOA1, CAVIN1, SMYD5, E2F4, TAF7, KDM6B, PCGF2, PHRF1, CTCFL, ZNF512, SPI1, HDGF, NFRKB, GATA2, JUN, LMO2, NKRF, NFIA, TBP, ZFP57, ZNF175, SUZ12, TRIM28, CAPG, TCF12, TGIF2, TGIF1, PRDM15, CBX5, NBN, HMGN3, IRF9, SMARCC1, CHD4, MSL2, ZNF410, MTA2, ZC3H11A, HNRNPL, ZNF740, DNMT1, ZNF318, ZNF18, TASOR, SMAD1, MSL1, CDK9, WDR5, SOX2, DNMT3B, CDC73, FOXK2, HINFP, CDK7, NCAPD3, EZH2, CTNNB1, MED1, GTF2B, TCF3, ATF1, ZBTB40, POLR2H, SMARCAD1, MYCN, SIX5, MTF2, SMARCA4, ZFX, TBL1XR1, PYGO2, JUNB, EP300, ZNF384, SIRT6, STAG2, TET2, E2F5, DPPA2, PML, KLF4, KDM6A, MYC, ID3, TEAD4, ZNF589, HMGA1, SS18, ZBTB11, CREBBP, ZNF766, L3MBTL2, OGT, ZSCAN29, ERG, E2F1, ASH2L, CEBPD, HDAC2, RNF2, ZNF75A, TCF7L2, ZNF83, MAPK8, KLF5, TMPRSS4, SMARCA5, BTAF1, USF2, KDM5A, IKZF1, CREB1, FOS, POLR3A, RFX1, CEBPG, GATA1, KDM4A, ELF1, CHD2, MORC3, MLLT1, TRIM24, CUX1, STAT5A, ZNF143, ZNF274, KAT2B, ESRRB, AFF3, KAT5, KDM5C, SOX17, ZEB2, BRD4, USP7, RBBP5, BACH1, THAP1, NFYA, TCF7L1, SP1, ZNF263, ZIC2, MAFK, SMARCE1, USF1, SUMO2, MORC2, DNMT3A, SALL4, CHRM2, ZMYND8, PHC1, HLTF, E2F6, DAXX, EED, RCOR1, TAF1, GABPA, ZMYM3, RUVBL1, ARID1A, HDAC8, TRIM25, STAT2, KMT2B, HMBOX1, BAZ1A, CHD1

Column: 41467_2024_51426_MOESM7_ESM.xlsx-Figure_3c-Figure_3c_Scatter_plots_showing_width_comparison_of_CondSig-positive_and_-negative_domains_in_mESC
Genes (103): RAD23B, ZFP57, CTR9, ESRRB, E2F1, CDK8, KAT5, DDX21, KDM4B, SMARCA4, PRDM14, CBX2, MYC, SUPT5H, ELL3, NCAPH2, AFF3, UTF1, RBBP5, METTL3, TCF3, BTAF1, POU5F1, NR0B1, CXXC1, POLR2A, ZIC2, ARID1A, YY1, ASH2L, PCGF2, RUVBL1, KDM4A, MED1, TMPRSS4, STAG2, NSL1, DPPA2, CDK9, EP300, KDM1A, STAG1, NFYA, INO80, CTCF, SS18, AEBP2, ATRX, SINHCAF, TDG, NCAPD3, KMT2D, SAP18, KDM4C, TBP, MTF2, FGFR1, NANOG, EHMT2, TCF12, RARA, TP53, KLF5, TGIF1, KDM5C, TGIF2, MAX, HDAC1, REST, JARID2, CBX7, SUZ12, SOX2, SUPT6H, EZH2, KDM2B, OTX2, TET2, ATF7IP, HDAC2, SIN3A, DPY30, MBD3, STAT3, CDK7, RNF2, RXRA, CHD4, NIPBL, SALL4, TET1, PRDM4, DPF2, GATA4, ZNF143, HCFC1, MED12, SOX17, SETDB1, BRD4, CREBBP, KAT8, HEXIM1

Column: 41467_2024_51426_MOESM7_ESM.xlsx-Figure_S4c-Figure_S4c_Circular_bar_plots_showing_the_occurrence_count_of_component_CAPs_in_CondSigs_in_mESC
Genes (40): HCFC1, KMT2D, KLF5, DPY30, ELL3, POU5F1, SUZ12, DPPA2, ARID1A, CDK9, NCAPH2, KDM1A, SS18, SINHCAF, ATRX, RBBP5, EP300, MED1, RARA, NIPBL, HEXIM1, CDK8, HDAC1, NCAPD3, SOX2, TET2, MED12, RNF2, RAD23B, TDG, KDM4C, KDM4B, TBP, ASH2L, AEBP2, KDM2B, YY1, DDX21, TGIF1, POLR2A

Column: 41467_2024_51426_MOESM7_ESM.xlsx-Figure_S4d-Figure_S4d_Circular_bar_plots_showing_the_occurrence_count_of_component_CAPs_in_CondSigs_in_K562
Genes (49): E2F5, ZNF83, ZBTB11, HDAC1, MYC, RBBP5, JUN, FOXK2, TRIM24, ARNT, PML, BCLAF1, TAF1, CREB1, EP300, SP1, CHAMP1, E2F4, KDM5B, YY1, TARDBP, CSDE1, HCFC1, MAX, NCOA1, ETS1, ELK1, ZNF766, CHD2, CCNT2, NBN, UBTF, MAZ, HEY1, LEF1, ATF1, BRD4, TBL1XR1, TFDP1, TRIM28, ELF1, KDM1A, ZMIZ1, MBD2, NR2C2, HMGN3, PHF8, RNF2, NR2F2

Column: 41467_2024_51426_MOESM7_ESM.xlsx-Figure_S5b-Figure_S5b_Scatter_plots_showing_width_comparison_of_CondSig-positive_and_-negative_domains_in_K562
Genes (138): TBL1XR1, PRAME, CBX3, SMARCE1, CBX1, EZH2, HCFC1, GTF2F1, SIRT1, ATF1, COPS2, NR2F6, CEBPA, BRD4, TFDP1, FOXJ2, TRIM25, TCF7L2, NR2C2, MYC, JUN, NBN, MIER1, ELK1, ETV1, MYNN, ZNF589, ZFX, ADNP, ZNF18, SUPT5H, CDC5L, HLTF, MAX, PHF8, ERG, KDM1A, ELF1, CSDE1, ZNF83, CBX5, CCNT2, CREBBP, ZMIZ1, ZNF143, ZBTB7A, POLR2H, CEBPD, SIN3A, ID3, REST, NR4A1, NCOA1, THAP1, ZKSCAN8, ZC3H8, TBP, MLLT1, CHD2, SMARCB1, E2F4, FOXK2, TARDBP, MBD2, CDK8, EGR1, GABPA, LEF1, ETS1, CREB3, BCOR, NR2F1, FOSL1, TCF7, CREB1, CTCF, ZBTB11, EMSY, MEF2D, ZEB2, CBX2, DPF2, HDAC1, JUNB, RNF2, SAP30, PYGO2, NRF1, ZBTB40, HEY1, NR2F2, RCOR1, NFRKB, TRIM28, JUND, YY1, RBBP5, TRIM24, ZNF644, KLF1, CHAMP1, DEAF1, ZNF766, IRF1, ZNF175, MAZ, EP300, ZNF584, ORC2, SP1, STAT2, L3MBTL2, BHLHE40, HMGN3, ZNF410, GTF2E2, UBTF, TAF1, NKRF, LARP7, ARNT, NFYA, BACH1, TASOR, BCLAF1, TAF7, MXI1, STAT5A, HDAC2, KDM5B, DDX20, E2F5, DIDO1, TEAD4, POLR2A, DNMT1, PML, E2F6
